Paper: PMC9006271
Source: Rummagene, which extracts columns of genes from supplementary tables. Genes are given as human symbols even where the study used another organism, and not in the table's order.

Column: advancesADV2021004366-suppl2.xlsx-Table_S15_List_of_hits-Table_S15_List_of_significant_hits_Transcription_factors_are_labeled_in_red
Caption: Click here for additional data file
Genes (33): AASS AEBP1 ALDH4A1 BAHCC1 BTK CECR2 CTBP2 DNTT DOCK8 DUX4 ERG GLYR1 IRF8 LSP1 MSH2 MSH6 MYH10 NCF1 NFIC PARVB PDIA5 PKN3 PPFIBP2 PRDX2 SATB1 SCML2 STIM1 SUMO2 TP53 TUBA1A TUBB2A VAV1 ZMYM4
